Paper: PMC12199065
Gene lists read by software from the paper's tables and supplementary files (Rummagene). Names were converted to human gene symbols, whatever the organism studied; row order is not kept.

Column: ao5c00707_si_002.pdf-0-Unnamed_0
Genes (10): AMBP, APOC3, AZGP1, C1R, DNAH17, EXD3, FGA, FGB, LBP, LDHA

Column: ao5c00707_si_002.pdf-1--
Genes (22): APOD, BLVRA, C4A, C4B_2, C9, CALR, CD14, CEP192, CFD, CFI, CHI3L1, CP, F2, HP, IGFBP6, ORM1, PGLYRP2, PKM, SERPINA1, SERPINA3, SPANXN4, TIMP1

Column: ao5c00707_si_002.pdf-2-APOA1
Genes (24): ALB, APLP1, C1QB, C7, CDH13, CST3, EFEMP1, FAHD1, FAM110D, GC, GOLM1, HBB, KMT2B, LRG1, NCAM1, NRCAM, PENK, PTGDS, SCG5, SERPINF1, SERPINF2, SSH1, TF, TTR

Column: ao5c00707_si_002.pdf-3-OPCML
Genes (9): CUTA, ECM1, FOXI3, HBA2, IGFBP7, SEMA7A, SOD3, VGF, VTN
